Paper: PMC12469715
Source: Rummagene, which extracts columns of genes from supplementary tables. Genes are given as human symbols even where the study used another organism, and not in the table's order.

Column: gels-11-00760.nxml-Table_2-Starch_Films_Formed_from_Gel_Matrices_SolutionSample
Genes (8): F2 F3 F10 F5 F9 F7 F8 ATP5PF
